Paper: PMC10197887
Source: Rummagene, which extracts columns of genes from supplementary tables. Genes are given as human symbols even where the study used another organism, and not in the table's order.

Column: ijbsv19p2551s1.pdf-2-WRN
Caption: Supplementary figures and tables  Click here for additional data file
Genes (17): ATM, ATR, BRCA1, BRCA2, CHEK2, MDM2, MLH1, MLH3, MSH2, MSH3, MSH4, PARP1, PMS1, POLE, POLQ, RIF1, TDG

Column: ijbsv19p2551s1.pdf-5-Unnamed_0
Caption: Supplementary figures and tables  Click here for additional data file
Genes (13): BTLA, CCL20, CCR7, CD200, CXCL13, FOXP3, GNLY, IL26, IL2RA, IL7R, KLRC1, XCL1, XCL2

Column: ijbsv19p2551s1.pdf-5-CD45
Caption: Supplementary figures and tables  Click here for additional data file
Genes (12): CD14, CD19, CD2, CD3D, CD3E, CD3G, CD68, CD79A, JCHAIN, LYZ, MS4A1, TPSAB1

Column: ijbsv19p2551s1.pdf-5-Unnamed_1
Caption: Supplementary figures and tables  Click here for additional data file
Genes (15): CDH5, COL1A1, COL1A2, COL3A1, COL6A1, DCN, ENG, EPCAM, FN1, KRT14, KRT5, PECAM1, RGS5, SFN, VWF

Column: ijbsv19p2551s1.pdf-6-A3A
Caption: Supplementary figures and tables  Click here for additional data file
Genes (6): APOBEC3B, APOBEC3C, APOBEC3D, APOBEC3F, APOBEC3G, APOBEC3H
